Paper: PMC6928934
Source: Rummagene, which extracts columns of genes from supplementary tables. Genes are given as human symbols even where the study used another organism, and not in the table's order.

Column: ijms-20-05897.nxml--Genes
Caption: models of sphingolipidoses, and in a few such diseases, as an attempt at therapy (**Table 1**)  Sphingolipidoses and CRISPR-Cas9 use in disease models and gene/cell therapyCell ModelsGBA1GLAHEXAHEXBSMPDGALCGLB1
Genes (6): GALC GBA1 GLA GLB1 HEXA HEXB
